Paper: PMC13798820
Gene lists read by software from the paper's tables and supplementary files (Rummagene). Names were converted to human gene symbols, whatever the organism studied; row order is not kept.

Column: 12864_2026_13505_MOESM2_ESM.xlsx-Additional_File_2-Gene; 12864_2026_13505_MOESM2_ESM.xlsx-AnnotSV_output-Gene
Genes (52): SDHC, SAE1, TXNRD1, TDRP, DMD, CDC45, LDHA, LMX1A, ABCG4, DPY19L2, SDF4, CIAO2B, BEND2, LRP8, TDRD5, RER1, GNRH1, STX2, GAMT, CEP131, DMRT1, PUDP, CCDC12, RBBP7, BSPRY, BMP8B, ATP5F1D, EIF1AY, OFD1, YTHDC2, DAZAP1, APRT, ATG4D, CFAP65, HNRNPL, PRPF40A, APP, ADISSP, VCX, SYCE1, ACOT7, EBF2, STRA8, ADAD2, CATSPER4, TUBA3C, DNMT1, GID8, CATIP, EIF2B1, CDT1, TEKT4

Column: 12864_2026_13505_MOESM2_ESM.xlsx-clincal_data-Affected_Gene_Region
Genes (12): ADAD2, HNRNPL, DMRT1, BEND2, RBBP7, STX2, PUDP, TDRD5, VCX, DPY19L2, STRA8, BMP8B

Column: 12864_2026_13505_MOESM3_ESM.xlsx-Sheet1-Gene
Genes (7): PUDP, YTHDC2, ADAD2, BNC1, ACOT7, SDHC, BMP8B
